Paper: PMC7432086
Gene lists read by software from the paper's tables and supplementary files (Rummagene). Names were converted to human gene symbols, whatever the organism studied; row order is not kept.

Column: ijms-21-05567.nxml--TF
Caption: increased activity that correlates with their target genes upregulation obtained from our RNA-sequencing data (**Table 1**)  Transcription factors with significantly increased activity evaluated by expression of their targets in MSC-based cell sheets compared to monolayer MSC. TF—transcription factor; entries ranked by Q-value and p-value; TFs with 4 and more overlapping targets presentedSP1NFKB1RELAFOXO3USF1SREBF1STAT3HIF1AFOXO1JUNDNMT1SP3CREB1MYCESR1ETS2WT1ATF4PPARASPI1MYCNUSF2HDAC1STAT1BRCA1TP53ETS1YY1
Genes (28): ETS2 SREBF1 BRCA1 CREB1 RELA NFKB1 HDAC1 SP3 FOXO1 MYC FOXO3 WT1 HIF1A USF1 YY1 MYCN STAT3 DNMT1 SP1 PPARA USF2 STAT1 ESR1 TP53 SPI1 JUN ETS1 ATF4
